Paper: PMC10617580
Gene lists read by software from the paper's tables and supplementary files (Rummagene). Names were converted to human gene symbols, whatever the organism studied; row order is not kept.

Column: jvi.01241-23-s0001.xlsx-data-Unnamed_2
Caption: jvi.01241-23-s0002.pdfSupporting text for Dataset 1 and Figure S1; Figures S1 to S8; Table S1  Click here for additional data file
Genes (745): RAI14, STT3A, RRBP1, KHDRBS1, HSP90B1, IMPDH2, EMD, ABCF1, KHSRP, PSMC1, TMEM109, RPS6, HSP90AA1, TJP2, ZC3H15, PLK1, NMT1, HNRNPH1, STRAP, VDAC2, SPTAN1, ARF5, OSBPL11, CTPS1, BAIAP2, SLC29A1, PRDX2, MBOAT7, ROCK2, SERPINI1, PKN1, SLC30A1, SLC30A5, RPS28, RPL36, ATP7A, EPB41L3, H2BC15, HSPA1B, TPD52L2, ATP5PB, MARK2, PRKDC, ESYT2, FDPS, RPSA, ZFHX3, MARCKSL1, AP2B1, VPS51, AHCY, CAND1, SNAP23, NSUN2, KRT6A, ATP2B1, DNAJA1, RPL22, SCAMP3, RAB6A, DHCR7, SLC25A1, EIF3D, EHBP1, CCDC88A, DSCC1, RPL15, CCDC50, MPRIP, SEPTIN7, PLAA, RPS4Y1, UNC45A, ACSL4, RPL23, CHCHD3, SH3GL1, PPM1G, DSG2, RARS1, UQCRC2, HGS, RPN2, RPL24, TBC1D23, TRAPPC8, SLC25A6, ACTB, PPIA, ANXA1, GOLGA3, ARCN1, SDC2, REPS1, ANO6, SLC3A2, KPNB1, EIF3L, FAR1, BCAP31, DIAPH3, RNH1, TRIP11, EIF4B, POM121, TANC1, YIF1A, RPS24, RAB34, ADD1, CFL1, ARFGAP2, PODXL, XRCC5, TRIOBP, RPL18A, CADM1, CAD, CLSPN, STAM2, BAIAP2L1, SH3BP4, HSP90AB1, ACTBL2, SLC39A7, DLG1, VCP, SEPTIN9, USO1, ABCA13, AGL, CLTC, MOCOS, ACACB, TOR1AIP1, RPL10A, SLC38A2, RANBP2, GOPC, TAGLN2, CTTN, CNIH4, PKM, EHD4, LNPK, EFNB1, CDC42BPB, RHOA, RPS20, PHB1, CHP1, WASHC2C, KRT6B, RPL31, SPAG9, NUP62, FAF2, SNX2, VPS33B, SLC12A4, ATP5MF-PTCD1, URI1, RPL10, OTUB1, SSB, PDXDC1, STX7, HMCN1, UBA1, TRIM28, SLC38A1, RAB8A, VPS18, ATP5MG, RPL17-C18orf32, MCM7, SND1, EPHA2, TPM1, SKP1, PCCB, EVX1, CCT7, MARCKS, RPL7, CEP97, EIF3F, EXOC4, VIM, KRT5, RAN, TRIM25, CDC42EP4, LRRFIP1, SRP72, CAV1, RPL38, ATP5F1C, ARFGEF1, SAR1B, APP, LBR, FLNA, HNRNPA1, COXFA4, RPS3, BLVRA, PIK3C2A, MCM5, RPL35, NUP98, VPS45, MYH9, SNX3, CYB5R3, PGD, RAB1A, PSMC2, RALA, RPL14, OSBPL8, PCNA, YWHAZ, RPS11, CSE1L, AFDN, C1orf198, HIP1R, CD44, BAG2, KIDINS220, ATP2B4, PDIA4, KRT1, KIF5B, HACD3, CHTOP, RRM1, YWHAQ, NCK1, RAB2A, TMCO1, GOLGA4, DDX3X, LYPLA2, DVL2, SQSTM1, ARPIN-AP3S2, SRGAP1, SRPRA, PICALM, EIF4A3, PLS3, AGFG1, RPS13, SLC25A5, ACTC1, TACC1, CPD, NPM1, APPL1, DDX5, ESYT1, RPL26, JAM3, TALDO1, DTNA, RHEB, RPL8, RPS5, SEC61A1, RUFY1, ITGB1, VAPA, TFRC, APOL2, SLC19A1, COPZ1, C1QBP, RPL11, SGPL1, KRT17, RPLP0, ARFGAP1, KRT74, PDHX, ITGA3, CTNNB1, TUBA1A, YBX1, CYFIP2, AP3M1, PSMC5, TBC1D5, SNX1, SLK, SCYL2, TUBB3, YWHAG, EPB41, CALD1, PTPN1, CEMIP2, DCD, IGBP1, RANGAP1, EZR, VPS35, PPIB, SRBD1, NUP50, SLC12A2, CTNNA1, TJP1, RICTOR, PALS1, ARFGEF2, SP140L, USP9X, IPO7, TBC1D10B, TRIP12, HNRNPU, RPL13A, CAPZA1, ACACA, OCLN, SEC16A, RAB11FIP1, AHNAK, XPO1, DSG1, H1-3, CD99, HM13, OCRL, UBE2L3, DSP, SEPTIN6, ACBD3, RPS26, STX5, KRT27, RANBP1, H1-10, SLC16A1, FAM234B, VAPB, LIN7C, SNX9, C5orf15, HNRNPK, EHD1, TSPAN15, ENSA, NPTN, HSPA5, AASDHPPT, PAK2, SLC25A11, PACSIN2, AP3S1, RABGAP1, XAB2, MYO6, LARS1, EPRS1, DHX15, EDF1, RPS23, RPL36A, APBB1, FLG2, TUBB2B, TGOLN2, RABL6, CEP43, MYL12A, RNF121, PPFIBP1, FAU, ABCF2, NACA, SLC39A14, HAUS6, MCCC1, SRP68, MRPL43, TXN, PRSS3, JPT2, ARFIP2, ZYX, VTI1B, SEC24C, NF1, YES1, SIRT1, RPS15A, SNAP29, RPL23A, DYNLL1, SRPRB, STXBP3, CCT8, EXOC3, PHB2, SLC2A1, RPL21, PCBP1, STT3B, UBE2G1, EIF4G2, BCAS3, LRRC59, ERLIN1, PPP1CB, KPNA2, VAMP7, CCT3, MAP1B, PLCB3, STOM, KRT18, WDR44, RPN1, NOSIP, EIF4G1, UBE2M, HSPD1, KRT2, RPS14, ZFYVE16, DPM1, RPL9, CXADR, UPF1, NDRG1, RPS3A, GOLGA5, IQGAP1, SFXN1, TMF1, VAMP3, RPL29, PANX1, MRE11, PRPF8, DDX17, TECR, TUBB4B, IPO9, EIF2S2, SHMT2, LSR, HSPA2, SCRIB, TCP1, SLC25A3, BASP1, ATXN10, JRK, SCYL1, MVB12A, SNX6, TAGLN, CNOT2, EPB41L2, CDC42, RPL35A, DLAT, AFF2, TNPO1, MT-CO2, SNTB2, SCAMP1, PPP2R1A, EIF4A1, TSC1, PAICS, HLA-A, RER1, RPL5, RAC1, PTK7, LMNA, COPB2, CCT4, SEC24B, DRG1, CCDC8, CCT2, PRMT1, ERBIN, GAPDH, DDOST, HRNR, PHGDH, ARF4, RPS21, FLNC, LEMD3, ATP2A2, ARF3, SYNRG, MTDH, ERO1A, TRIM55, TUFM, HSPA9, SSR1, RPS18, AAAS, CHMP4B, APEX1, ARHGAP21, TBC1D10A, CLINT1, NME1, APBA1, DAD1, CLIC1, CC2D1A, RPL27, PCCA, CD2AP, PCMT1, KTN1, STIM1, OSBPL9, STX6, NCAM1, CKAP5, KANK2, SPTBN1, SLC4A7, EEF1A1, PC, HSPA8, TUBA1C, TIMM50, ATP1A1, MXRA7, LAMTOR1, CNOT1, MCAM, TMPO, TRIP13, H4C1, CDK1, SYAP1, EEF2, RPS16, CCDC124, BSG, PPP2R2A, MYL6, GCC2, IST1, SEC63, SLC27A4, BLTP3A, LUC7L2, SLC1A5, PPFIA1, UBXN4, NDC1, LLGL1, TES, BET1L, DAG1, PSMD3, LRBA, CHMP2B, RPLP1, TRAP1, ZC3HAV1, KRT19, PRMT3, SNRPE, CNP, HOOK1, KRT9, UBE2NL, HLA-C, RBM39, SNRPF, RAB3GAP2, LMAN1, ABCE1, PRKAR2A, KRT24, MT-ATP6, DYNC1H1, FHL1, UACA, RPLP2, RPS27, KRT16, GANAB, RPL19, NUDC, FERMT2, ADD3, SERBP1, PABPC1, C2CD2L, RAB21, AQP6, EPS15, DOCK7, NUP214, RTN4, PDLIM1, CNOT12, PGAM5, NDRG3, ASCC3, RPL4, RAB3GAP1, ACLY, KRT14, CANX, SCD, FCHO2, CKAP4, GTF2I, SF3B3, SEC22B, AFTPH, RAB23, TTK, ARFIP1, KRT8, CCNB1, STEAP3, SPECC1, NF2, RPL13, RPL3, MAP4, NUP133, LDHA, SERPINH1, FASN, CNOT9, YWHAH, RAB11B, ACSL3, RPS2, SLC7A5, FARSA, VDAC3, ANXA2, TMX1, DENND4C, ADAMTS15, RPL30, SRP54, ARF6, MON2, PI4KA, MTPN, H3-3B, CLEC4D, SOAT1, YWHAE, IPO5, SHTN1, SBF1, GNAS, VPS8, EGFR, NUP153, COPA, GAPVD1, MAP4K4, DENND4A, TLN1, NECTIN2, TEX264, DARS1, RPS9, PLEKHA5, PKN2, TFG, DDX39B, IGF2R, RPS25, CSNK1E, ARHGAP1, RPL18, DBNL, RPS8, YWHAB, UTRN, CAPZB, HELLS, TCOF1, CDC37, SYNJ2, MPP1, CTNND1, TOMM22, AKAP12, DSTN, ATP5F1A, GIGYF2, H1-0, RAB7A, BRAF, RALBP1, GULP1, SEC23IP, EEF1G, RFC2, EPS15L1, HDLBP, AP3D1, KRT10, ACAT1, LDHB, TMEM33, DEPDC1B, CAPZA2, RPL27A, PCBP2, RPL28, ENO1, RPL6, G3BP1, CLCC1, SNRPD2, RPL34, RAP1B, SPART, RACK1, PDAP1, MPZL1, TUBB, AP3B1, RPL7A, MAGED2, JUP, GSPT1

Column: jvi.01241-23-s0001.xlsx-KEGG-gene_symbol
Caption: jvi.01241-23-s0002.pdfSupporting text for Dataset 1 and Figure S1; Figures S1 to S8; Table S1  Click here for additional data file
Genes (181): STX7, CAPZA1, EMD, SAR1B, APBB1, SND1, STT3B, SKP1, RPN2, VAMP7, AP3M1, RPS11, MAP4K4, EIF2S2, EXOC4, SCRIB, SEC22B, GNAS, HLA-C, IGF2R, CLTC, SIRT1, EIF4G1, BAG2, YES1, RPS2, DSG2, EPB41L3, SEC24C, SNAP23, EPHA2, VAPA, EZR, PSMC2, RAP1B, PSMD3, TFRC, VAMP3, CDK1, NUP50, ARFGAP1, DAG1, NF1, RPN1, PHGDH, NPM1, RPL27, PAK2, AP3B1, RALBP1, AP3D1, CHMP4B, CD2AP, EFNB1, KIF5B, SF3B3, EPS15, LLGL1, VPS45, ZYX, RAB11B, RANGAP1, DVL2, CDC42, OCLN, PPP2R1A, CD99, PIK3C2A, RRBP1, ACSL4, PRKDC, STX6, TALDO1, SEC63, IQGAP1, AAAS, MPZL1, POM121, CAPZB, DHX15, LMAN1, RHEB, PRPF8, PTPN1, CTNND1, STX5, ARFGEF2, ACSL3, AP3S1, RAB8A, SEPTIN9, SDC2, ZFYVE16, ATP2B4, HNRNPU, TTK, SEC24B, SEC61A1, DHCR7, RPL13A, DDOST, ITGB1, HLA-A, PKN2, RAB11FIP1, MYL12A, H2BC15, CTNNB1, NF2, RANBP1, XAB2, KPNB1, EPB41L2, VPS35, AHCY, APPL1, COXFA4, SNAP29, DLG1, CDC37, CHMP2B, RPL21, RPSA, SLC2A1, BCAP31, CD44, NUP98, CAV1, EPRS1, SLK, PLCB3, ITGA3, SPTAN1, HNRNPA1, SLC12A2, SNX2, RPL23, OCRL, DIAPH3, NUP153, CAPZA2, KIDINS220, BAIAP2, NUP133, SNRPD2, HSP90B1, ATP2B1, NCK1, RANBP2, UPF1, CTNNA1, TJP2, SNX3, RPLP2, ATP1A1, SNRPF, UQCRC2, CXADR, EPB41, STIM1, EHD1, VDAC2, JAM3, CCNB1, VCP, TLN1, PI4KA, SNX1, NCAM1, ENO1, EPS15L1, CTTN, EHD4, NUP214, ROCK2, YWHAE, ATP2A2, RAC1, C1QBP, EIF4G2, CKAP4

Column: jvi.01241-23-s0001.xlsx-GO-gene_symbol
Caption: jvi.01241-23-s0002.pdfSupporting text for Dataset 1 and Figure S1; Figures S1 to S8; Table S1  Click here for additional data file
Genes (311): VAPB, CAPZA2, CDC37, BASP1, CAPZA1, VAMP3, SLK, TIMM50, IGBP1, ARFIP2, USO1, SND1, AFTPH, EPRS1, GAPVD1, SPTAN1, TRIM25, RRBP1, KHSRP, GNAS, MAP4K4, CCT4, CHMP2B, UACA, SNAP23, PPFIA1, NPTN, CTNND1, RTN4, TTK, RPLP2, NMT1, SCAMP1, LMAN1, VPS18, PI4KA, ZC3HAV1, AP3D1, ATP2B4, TES, VAMP7, IPO7, STIM1, SNX3, POM121, UTRN, CLTC, TBC1D10B, SLC3A2, SCYL2, KIDINS220, RANBP2, DAG1, RPL27, RPL13A, NF2, NDRG1, RPS11, DHCR7, ANXA1, SKP1, LRBA, ZYX, ENO1, RICTOR, SRPRB, OCRL, PKN2, SNAP29, LBR, CLINT1, USP9X, CDC42, TFRC, DVL2, CTNNB1, GSPT1, BCAP31, EPB41L2, RAI14, NDRG3, YWHAE, CNOT1, AP3B1, DDOST, UQCRC2, SIRT1, SAR1B, DTNA, SCYL1, YES1, ROCK2, UPF1, EIF4G1, SPAG9, CC2D1A, APOL2, NUP214, PRPF8, HLA-C, PPP2R1A, PICALM, TRIP12, ADD3, SEC63, PLCB3, RANBP1, RPL21, SEC16A, HLA-A, MARCKS, RAB23, DLG1, CD99, STXBP3, IQGAP1, AAAS, STEAP3, STOM, ARFIP1, APPL1, CCDC8, SLC12A2, ARCN1, CHCHD3, EMD, PHGDH, MAP4, EPHA2, RAC1, DSG2, OSBPL8, VPS45, SLC2A1, NUP153, STX5, NUP50, EFNB1, HNRNPA1, NF1, AP3M1, CTTN, SEC23IP, PSMC2, ATP2A2, DHX15, FERMT2, DBNL, BAIAP2, JAM3, KIF5B, AGFG1, TMEM109, AHCY, NUDC, TRIP11, EPB41, RAB6A, KPNB1, C1QBP, CXADR, PSMD3, PACSIN2, CKAP4, APBB1, GOPC, GOLGA4, STT3B, TALDO1, RPL23, FHL1, SPTBN1, RAB11FIP1, NCK1, BSG, HSPA9, MCAM, AP3S1, PGAM5, CCNB1, SLC12A4, UBXN4, SLC7A5, H2BC15, ATP2B1, TBC1D5, EZR, PTPN1, CCDC88A, SNRPD2, EDF1, MARK2, SEC61A1, SCAMP3, SLC30A1, BAIAP2L1, NPM1, RAB1A, RANGAP1, REPS1, ITGB1, ACSL3, CDK1, TMF1, DOCK7, ERLIN1, EHBP1, CNP, CHMP4B, EPS15, RPN2, TAGLN, NSUN2, VCP, HM13, GIGYF2, EHD4, HSP90B1, ESYT2, SEC24B, ARFGEF2, RFC2, TMPO, IGF2R, ATP1A1, BLVRA, CD44, NUP133, RPN1, GOLGA3, PAK2, HNRNPU, RPS2, RPSA, EXOC4, NUP98, RABGAP1, ABCF1, TMX1, MARCKSL1, VAPA, UBA1, SDC2, TCP1, ASCC3, EIF4G2, TNPO1, COPZ1, LYPLA2, PODXL, ARHGAP1, EPS15L1, PLEKHA5, EHD1, RAB11B, CCDC124, CTNNA1, LEMD3, SNX2, CCT8, ITGA3, CNOT12, SNX1, ARFGAP1, RAP1B, SCRIB, SRP68, ABCE1, CD2AP, RAB8A, SNRPF, ZFYVE16, MTDH, VPS35, COPA, GOLGA5, RALBP1, TRIM28, HELLS, TLN1, SNX9, NCAM1, SH3BP4, TBC1D10A, CSE1L, SEC22B, STX6, CAV1, BAG2, DARS1, DIAPH3, XAB2, EPB41L3, MYO6, RHEB, CAPZB, AKAP12, SLC1A5, KTN1, SYNRG, PIK3C2A, SEC24C, TRIOBP, H1-10, SF3B3, PRKDC, STX7, EIF2S2, SYAP1, LLGL1, ADD1
